Paper: PMC11998263
Gene lists read by software from the paper's tables and supplementary files (Rummagene). Names were converted to human gene symbols, whatever the organism studied; row order is not kept.

Column: 12864_2025_Article_11570.nxml-Table_3-Gene_symbol
Genes (19): ABCG2 ARC CAND2 CNR2 DHRS9 GPR34 HSD3B1 LARP1B NOS2 PAQR8 PINLYP PKD2L1 PLA2G7 PTGS2 RAB7B SERPINE1 STK10 TBX2 TCHHL1

Column: 12864_2025_Article_11570.nxml-Table_5-Unnamed_0
Genes (20): ABCG2 ABHD4 ARHGEF10 DHRS9 DNASE1L1 HAND1 IKBKG IRS4 LAS1L MOSPD2 MPP1 NUDT10 PIGA PINLYP PLS3 SRARP SYN1 TBX2 TMEM102 TRAPPC2

Column: 12864_2025_Article_11570.nxml-Table_6-Gene_symbol
Genes (24): ACSL3 ADAMTS19 CAND2 CARNS1 CDC42EP5 DLX3 ELF4 FABP7 GALNT3 GCNT4 HSD17B11 IRAK1 NUDT10 PFKP PIGA PLS3 PROS1 RASEF RLIM SGMS2 SH3BGRL SYN1 TMEM102 WNT7B
